Paper: PMC7265345 (part 4 of 9)
Source: Rummagene, which extracts columns of genes from supplementary tables. Genes are given as human symbols even where the study used another organism, and not in the table's order.

Column: 41598_2020_65638_MOESM4_ESM.xlsx-1_U251_modules-Cluster2
Caption: Supplementary Table S4
Genes (2035): AADAT, AATF, ABCE1, ABCF1, ABCF2, ABHD5, ABL2, ABRAXAS1, ACAT1, ACAT2, ACLY, ACTL6A, ACTR3, ACTR8, ACVR2B, ACYP1, ADAM9, ADAT2, ADGRA3, ADK, ADNP, ADPRM, ADRB1, ADSS2, AFF2, AFG2B, AFG3L2, AGFG1, AGK, AIMP1, AIRIM, AK2, AK5, AK6, AK8, AKAP1, AKAP19, AKAP7, AKTIP, ALCAM, ALDH3A2, ALG13, ALG14, ALG5, ALG6, ALG8, ALKBH1, ALKBH3, ALKBH8, AMD1, ANAPC10, ANAPC13, ANAPC7, ANGEL2, ANKRD10, ANKRD13A, ANKRD40, ANKUB1, ANLN, ANP32A, ANP32B, ANP32E, ANXA1, ANXA8, ANXA8L1, AP1AR, AP1S2, AP1S3, AP3M1, AP4B1, AP4E1, APEX1, API5, APIP, APLN, APOL2, APOO, AQP4, AQP6, ARHGAP11A, ARHGAP19, ARHGAP20, ARHGAP32, ARHGEF11, ARHGEF7, ARID1A, ARID3B, ARK2N, ARL14EPL, ARL15, ARL4A, ARL8B, ARMC1, ARMCX5, ARMCX5-GPRASP2, ARRDC4, ARSB, ARSJ, ASAH2B, ASB8, ASH2L, ASNSD1, ASTE1, ATAD2, ATF1, ATG12, ATG3, ATG4C, ATL3, ATP1B3, ATP2A2, ATP2B4, ATP5F1B, ATP5F1C, ATP5PB, ATP5PO, ATP6V1D, ATP6V1E1, ATP6V1E2, ATP6V1G1, ATP8B1, ATPAF1, ATPSCKMT, ATXN10, AURKB, AUTS2, AVEN, AZIN1, B3GALNT1, B3GALT1, B3GLCT, BAG2, BAG5, BARD1, BBIP1, BCAS2, BCCIP, BCL2, BCL2L2, BCLAF1, BEND3, BEST3, BICRAL, BIRC2, BLOC1S3, BLOC1S6, BLTP3B, BMAL2, BMI1, BMPR1A, BOD1, BORCS7, BRAP, BRCC3, BRD2, BRD7, BRI3BP, BRIX1, BROX, BRPF3, BTBD10, BTBD7, BTF3, BTF3L4, BTG1, BTG3, BTN2A1, BUB3, BUD13, BZW1, C11orf16, C11orf58, C11orf98, C12orf75, C14orf119, C17orf58, C17orf75, C18orf21, C1D, C1GALT1, C1GALT1C1, C1QBP, C1orf174, C1orf50, C1orf52, C2orf76, C4orf36, C4orf46, C5orf22, C6orf120, C8orf88, C9orf40, C9orf78, CA5B, CA8, CABLES1, CACNA2D1, CACYBP, CALM1, CALM2, CALM3, CANX, CAPRIN1, CAPZA1, CAPZA2, CASC3, CASK, CASP2, CAV1, CAV2, CBFB, CBX1, CBX3, CCDC134, CCDC174, CCDC43, CCDC47, CCDC59, CCDC73, CCDC90B, CCDC91, CCDC9B, CCIN, CCNB1IP1, CCND1, CCNE2, CCNI, CCNJ, CCP110, CCT2, CCT3, CCT4, CCT5, CCT6A, CCT8, CD274, CDC16, CDC23, CDC25A, CDC25C, CDC26, CDCA3, CDCA8, CDH10, CDH13, CDH2, CDK1, CDK12, CDK5R1, CDKAL1, CDKL1, CDKN2D, CDV3, CDYL2, CENPC, CENPI, CENPK, CENPQ, CENPU, CEP20, CEP41, CEP57L1, CEP78, CFL2, CFP, CGRRF1, CHAC2, CHAMP1, CHCHD3, CHEK1, CHML, CHMP3, CHORDC1, CHPT1, CHRAC1, CHRM1, CHRNA5, CHUK, CIMIP2C, CISD1, CISD2, CKS2, CLDN6, CLEC2B, CLIP1, CLMP, CLN3, CLOCK, CLP1, CLSPN, CMAS, CMC2, CMPK1, CMSS1, CNBP, CNIH4, CNKSR2, CNOT7, CNOT9, CNRIP1, CNTF, CNTN1, CNTROB, COA7, COBLL1, COG8, COIL, COL17A1, COMMD10, COMMD2, COMMD3, COMMD8, COPRS, COPS2, COPS3, COPS4, COPS8, COPZ1, COQ10B, COQ2, COQ3, COQ7, CORO1C, COX11, COX15, COX18, COX7B, CPA4, CPSF6, CPSF7, CPT1A, CRCP, CRIM1, CRIPT, CRKL, CRLF3, CRLS1, CRPPA, CRYAB, CRYZ, CS, CSAG2, CSDE1, CSE1L, CSKMT, CSNK2A1, CSNK2A2, CSTF2, CT45A10, CT45A2, CTCF, CTNNA2, CTNNAL1, CTPS1, CTSC, CTU1, CUL4B, CUTC, CWC15, CWF19L1, CYB5B, CYB5R4, CYCS, CYP24A1, CYP27C1, CYRIB, DAB1, DAP3, DARS2, DAW1, DAZAP2, DCAF13, DCAF16, DCAF17, DCTN4, DCTN6, DDB1, DDIAS, DDIT3, DDX10, DDX18, DDX20, DDX21, DDX23, DDX24, DDX27, DDX31, DDX3X, DDX46, DDX47, DDX5, DDX50, DDX55, DDX59, DDX6, DENR, DEPDC1B, DEPDC5, DEPDC7, DESI2, DET1, DFFA, DGKG, DHDDS, DHFR, DHODH, DHX33, DHX35, DHX9, DIAPH1, DIMT1, DIO2, DIPK2A, DIRAS3, DIS3L, DKC1, DKK1, DLAT, DLL1, DLST, DMKN, DNAJA3, DNAJB11, DNAJB7, DNAJB9, DNAJC11, DNAJC17, DNAJC2, DNAJC25, DNAJC7, DNTTIP2, DPH3, DPH5, DPH6, DPP8, DPY30, DRAM1, DRC8, DRC9, DSCC1, DTD2, DTWD1, DTWD2, DUS4L, DUSP11, DUSP14, DYNC1LI1, DYRK1A, DYRK2, DYRK4, E2F8, EAF1, EAF2, EARS2, EBAG9, EBP, EBPL, ECHDC1, ECPAS, EDN1, EED, EEF1A1, EEF1AKMT1, EEF1AKMT2, EEF1E1, EFEMP1, EFTUD2, EHD4, EI24, EID1, EID2B, EIF1AD, EIF1AX, EIF1AY, EIF1B, EIF2A, EIF2AK4, EIF2B3, EIF2B5, EIF2S1, EIF2S3B, EIF3C, EIF3J, EIF3M, EIF4A1, EIF4A2, EIF4E, EIF4G2, EIF5, EIF5A2, ELF4, ELOA, ELOC, ELP1, ELP3, EMC2, EMC3, EMC7, EMG1, EN1, ENOPH1, ENOX2, ENTPD7, EPC1, EPC2, EPDR1, EPHA3, ERCC6L2, ERCC8, ERG28, ERGIC2, ERH, ERI1, ERLIN1, ESCO2, ESD, ESPL1, ETFA, ETFRF1, ETS2, ETV3, EXOG, EXOSC10, EXOSC2, EXOSC3, EXOSC8, EXOSC9, EZH2, F2R, F2RL1, F3, FAABTP, FAAP24, FAIM, FAM111A, FAM111B, FAM120AOS, FAM13A, FAM13B, FAM168B, FAM177A1, FAM204A, FAM216A, FAM217B, FAM76A, FAM86B2, FARSB, FASTKD2, FASTKD5, FBXL13, FBXL3, FBXO21, FBXO22, FBXO3, FBXO45, FBXO7, FBXO8, FCF1, FDFT1, FDX1, FDXACB1, FEM1C, FER, FEZ2, FGF12, FGF5, FGFBP3, FGFR1OP2, FH, FIGN, FIGNL1, FILIP1, FIRRM, FITM1, FLVCR1, FNDC8, FNTA, FOXC1, FPGT, FSTL1, FTSJ3, FUBP1, FUCA2, FUNDC1, FUT4, G3BP1, GABPB1, GABPB2, GANC, GAR1, GAS1, GATB, GATC, GCFC2, GCLC, GCLM, GCNT2, GDAP2, GDF6, GEMIN2, GEMIN5, GEMIN6, GET1, GFM1, GFRA1, GGCT, GGH, GGPS1, GHITM, GIN1, GINS1, GINS3, GJA1, GLA, GLIPR1, GLRX2, GLRX3, GLRX5, GLUD1, GLUD2, GLYATL2, GMEB1, GNA13, GNAI1, GNAI3, GNB4, GNG12, GNL2, GNL3, GNPDA1, GNPDA2, GNPNAT1, GOLGA1, GORASP2, GOSR1, GOSR2, GPAT3, GPATCH11, GPATCH4, GPC6, GPD2, GPHN, GPN3, GPR176, GPR75, GPRASP3, GPS2, GRB2, GRK3, GRPEL1, GRPEL2, GSK3B, GSPT1, GSR, GSTCD, GTF2A1, GTF2A2, GTF2B, GTF2E2, GTF2F2, GTF2H1, GTF2H2C, GTF3A, GTF3C2, GTF3C4, GTPBP4, GTPBP8, GTSE1, GUCY1A2, GZF1, H1-2, H2AC20, H2AZ1, H2AZ2, H3-3B, H4C8, HABP4, HACD2, HACD3, HAUS1, HAUS2, HBEGF, HCCS, HCFC2, HDAC2, HDAC8, HEATR6, HEBP2, HELLS, HEMK2, HERC4, HILPDA, HINT3, HIRIP3, HJURP, HMGA2, HMGB1, HMGB2, HMGB3, HMGCR, HMGCS1, HMGN1, HMGXB4, HNRNPA1, HNRNPA1L3, HNRNPA3, HNRNPAB, HNRNPD, HNRNPDL, HNRNPF, HNRNPK, HNRNPL, HNRNPR, HNRNPU, HNRNPUL1, HNRNPUL2, HOPX, HOXA11, HOXC4, HOXC8, HOXD3, HPF1, HPRT1, HROB, HS6ST2, HSD17B7, HSDL2, HSF2, HSP90AA1, HSP90AB1, HSPA12A, HSPA14, HSPA4L, HSPA5, HSPA9, HSPD1, HSPE1, HSPE1-MOB4, HSPH1, HUS1, HUS1B, HYCC1, ICMT, ICOSLG, IDH3A, IDI1, IER3IP1, IFIT5, IFRD1, IFT56, IGF2BP2, IGFL2, IL11, IL12A, IL15, IL17D, IL18, IL31RA, IL4I1, IL6, ILF2, IMMP2L, IMMT, IMPA1, IMPACT, INCENP, ING1, ING3, INIP, INO80, INSIG1, INSYN2B, INTS10, INTS13, INTS14, IPO5, IRX3, ISCA1, ISCA2, ISCU, ISOC1, ITGB1BP1, ITGB3BP, ITIH2, JADE1, JAK2, JAKMIP2, JKAMP, JOSD1, JRK, KALRN, KANSL2, KANSL3, KARS1, KAT5, KAT7, KATNA1, KATNAL1, KATNBL1, KBTBD8, KCMF1, KCNE4, KCNH1, KCNH5, KCNJ2, KCNJ8, KCNQ5, KCNRG, KCTD1, KCTD12, KCTD4, KCTD7, KHDRBS1, KIAA1191, KIAA1586, KICS2, KIF13A, KIF23, KIF3B, KLF6, KLHL12, KLHL42, KNOP1, KPNA2, KPNA3, KPNA4, KPNB1, KRABD4, KRT9, L2HGDH, LAMC2, LAMTOR3, LANCL2, LANCL3, LAP3, LARP1, LARP1B, LARP7, LARS2, LAYN, LDAH, LDHB, LDLR, LEPROT, LIF, LIFR, LIG3, LIMA1, LIN52, LIN7C, LIPT2, LIX1L, LLPH, LMO3, LMO4, LNPK, LONRF1, LPL, LRP8, LRR1, LRRC2, LRRC4, LRRC49, LRRC57, LRRC59, LRRC69, LRRFIP1, LSG1, LSM5, LSM6, LSM8, LTV1, LUC7L2, LY6K, LYAR, LYN, LYRM2, LYRM7, LYSMD2, LZIC, M6PR, MACIR, MAD2L1, MAGEA1, MAGEA12, MAGI3, MAGOHB, MAK16, MAN1A2, MAP1B, MAP2K4, MAPK1IP1L, MAPK6, MAPK9, MAPKAPK5, MAPRE1, MARCHF10, MARCHF5, MARCKS, MAT2A, MAT2B, MATR3, MBD2, MBLAC2, MBNL1, MBNL2, MBNL3, MCL1, MCM8, MCM9, MCMBP, MCMDC2, MCTS1, MCUB, MCUR1, MDM2, MDM4, ME2, MEAF6, MED13L, MED17, MED18, MED20, MED31, MED4, MED6, MEIS2, MELK, MESD, MEST, MET, METAP1, METAP2, METTL13, METTL16, METTL18, METTL2B, METTL3, METTL4, METTL9, MEX3B, MFAP5, MFF, MFSD8, MGME1, MGST1, MICA, MICOS10, MICU2, MIER1, MIER3, MIPEP, MIS12, MIS18A, MIX23, MKKS, MKRN2OS, MKRN3, MLLT10, MLLT11, MLX, MMACHC, MMADHC, MMGT1, MMP10, MND1, MNS1, MOB4, MOCS2, MON1B, MORN2, MPHOSPH10, MPHOSPH6, MPP4, MPZL3, MRFAP1L1, MRM1, MRPL1, MRPL13, MRPL15, MRPL19, MRPL30, MRPL32, MRPL35, MRPL42, MRPL44, MRPL47, MRPL48, MRPL50, MRPS10, MRPS15, MRPS23, MRPS30, MRPS35, MRPS5, MRRF, MRS2, MRTO4, MSANTD3, MSH2, MSH6, MSL2, MSL3, MSMO1, MSRB3, MTAP, MTCH2, MTFMT, MTFR1, MTFR2, MTHFD1, MTHFD2L, MTHFS, MTIF2, MTIF3, MTMR2, MTMR4, MTMR6, MTMR9, MTRF1L, MTUS2, MTX3, MYBL1, MYD88, MYL12A, MYNN, MYO1B, MYO5A, MYOF, MZT1, NAA15, NAA25, NAA50, NABP1, NACA2, NANP, NAP1L2, NARS2, NBN, NCAPG, NCAPG2, NCAPH, NCBP2, NCOA5, NDC1, NDRG3, NDUFA12, NDUFA5, NDUFAB1, NDUFAF5, NDUFAF6, NDUFB3, NDUFB4, NDUFS4, NECAB1, NECAP1, NEDD4, NEFL, NEGR1, NEK4, NET1, NEXN, NFATC2IP, NFS1, NFYA, NFYB, NIF3L1, NIFK, NIP7, NIPA2, NKAPD1, NKIRAS1, NKX3-1, NLN, NME6, NME7, NMT1, NMU, NOAZFP, NOC3L, NOCT, NOL10, NOL11, NOL7, NOL8, NOL9, NOM1, NOP14, NOP2, NOP56, NOP58, NPM1, NQO1, NR2F2, NR6A1, NRAS, NRDE2, NRF1, NRG1, NRG4, NSD2, NSDHL, NSMAF, NSMCE4A, NSRP1, NSUN2, NSUN3, NSUN4, NT5C3A, NT5E, NTM, NTRK3, NUAK1, NUBPL, NUCKS1, NUCLEOLIN, NUDT11, NUDT15, NUDT16, NUDT4, NUDT9, NUF2, NUP107, NUP153, NUP155, NUP188, NUP35, NUP43, NUP50, NUP54, NUP88, NUSAP1, OARD1, ODC1, OGFOD1, ONECUT2, OPN3, ORC5, ORMDL1, OSER1, OSGIN2, OTUD4, OTUD6B, OXNAD1, OXSM, OXSR1, PA2G4, PABIR1, PABIR2, PABPC3, PAF1, PAFAH2, PAICS, PAK1IP1, PANK2, PANK3, PAPPA, PARPBP, PASD1, PATL1, PAXBP1, PAXIP1, PBDC1, PBK, PBRM1, PBX3, PCBD2, PCDH17, PCDHB2, PCDHB4, PCDHGA6, PCGF6, PCLAF, PCLO, PCMT1, PCNP, PCP4, PDCD1LG2, PDCD2, PDCL3, PDE12, PDE1C, PDE4DIP, PDE8A, PDGFC, PDGFD, PDHA1, PDHX, PDIK1L, PDLIM5, PDSS1, PDSS2, PDZD8, PEA15, PEG10, PEX12, PEX2, PEX5L, PFDN1, PFDN4, PGBD2, PGGT1B, PGRMC2, PHAX, PHF14, PHF19, PHF5A, PHF8, PHKA1, PIERCE2, PIF1, PIGBOS1, PIGF, PIGP, PIGU, PIGX, PIK3R3, PINX1, PIP4P2, PITPNB, PKNOX1, PKP2, PKP4, PLAA, PLAGL2, PLCL2, PLD6, PLEKHA2, PLEKHA3, PLK1, PLK4, PLP2, PLPBP, PMAIP1, PMM2, PNO1, PNPT1, PNRC2, POC5, POFUT1, POGK, POGLUT1, POGLUT3, POLE3, POLR1A, POLR1B, POLR1D, POLR1F, POLR1G, POLR2H, POLR2K, POLR2M, POLR3B, POLR3C, POLR3D, POLR3F, POP1, PPA1, PPAT, PPIA, PPID, PPIE, PPIF, PPIH, PPIL1, PPIL3, PPIP5K2, PPM1L, PPP1CC, PPP1R15A, PPP1R2, PPP1R36, PPP1R8, PPP2CA, PPP2R1B, PPP2R2A, PPP2R3C, PPP2R5D, PPP2R5E, PPP3CB, PPP3CC, PPP3R1, PPP4R1, PPRC1, PPT1, PPTC7, PRDM11, PRDM4, PRDX3, PRIM1, PRKAB2, PRKAG2, PRKAR2A, PRKRA, PRMT3, PRMT5, PRORP, PRPF4, PRPF8, PRPS2, PRPSAP1, PRR16, PRRX1, PRSS36, PRXL2C, PSG4, PSMA1, PSMA3, PSMA4, PSMC2, PSMC3IP, PSMC6, PSMD1, PSMD11, PSMD12, PSMD14, PSMD5, PSMD7, PSMG1, PSTK, PTDSS1, PTGES3, PTGR1, PTK6, PTP4A1, PTP4A2, PTPN2, PTPN9, PTPRD, PTRH2, PTTG1, PTTG2, PUDP, PUM3, PURB, PUS10, PUS3, PUS7L, PVR, PWP1, PYM1, PYROXD1, QRICH1, QRSL1, QTMAN, QTRT2, R3HDM2, RAB11FIP1, RAB11FIP2, RAB21, RAB22A, RAB23, RAB32, RABGGTB, RAD1, RAD23B, RAD51AP1, RAD51C, RAD54L, RAMAC, RAN, RANBP9, RANGRF, RAP1GDS1, RAP2A, RARB, RASAL2, RBBP5, RBBP6, RBBP7, RBBP8, RBBP9, RBIS, RBM12, RBM17, RBM18, RBM22, RBM24, RBM25, RBM28, RBM3, RBM34, RBM39, RBM48, RBM8A, RBMS1, RBMS3, RBMX, RBMXL1, RBMY1E, RBSN, RCBTB2, RCC1, RCHY1, RCL1, RDH10, RDH13, RDH14, RDX, REPS1, REXO4, RFC5, RFESD, RFK, RGMB, RGS20, RGS4, RHNO1, RHOBTB3, RHOJ, RING1, RIOK1, RIOX2, RIPK1, RIPK2, RLIG1, RMI1, RMP64, RND3, RNF115, RNF139, RNF14, RNF152, RNF168, RNF182, RNF185, RNF2, RNF38, RORB, RP9, RPAIN, RPE65, RPEL1, RPF1, RPF2, RPH3AL, RPIA, RPL11, RPL14, RPL15, RPL22L1, RPL23, RPL26, RPL34, RPL36A, RPL36AL, RPL41, RPL5, RPL7L1, RPP14, RPS27, RPS4Y1, RPS6, RPS7, RPUSD2, RRAGC, RRAS2, RRM1, RRM2, RRN3, RRP15, RRP1B, RRP36, RSAD1, RSL1D1, RSRC1, RSRC2, RTCB, RTF2, RTN3, RTN4, RUMY1, RUMY3, RUVBL1, RWDD1, RXYLT1, RYR2, S1PR1, SACK1D, SACK1E, SAE1, SAP18, SAP30, SAR1B, SART3, SAXO6, SBDS, SCAND3, SCFD1, SCLT1, SCO1, SCOC, SDAD1, SDE2, SDHAF3, SDHB, SDHC, SEC11C, SEC23B, SECISBP2, SEH1L, SELENOI, SELENOK, SELENOS, SEMA3D, SEPHS1, SEPTIN11, SERBP1, SERP1, SERPINB8, SERTAD2, SET, SETD6, SETD9, SF3B3, SF3B6, SFPQ, SFXN2, SFXN4, SGK3, SH3GL3, SHCBP1, SHLD1, SHLD3, SIAH1, SIRT1, SIX1, SKA2, SKA3, SLAIN2, SLC13A3, SLC16A14, SLC16A2, SLC16A6, SLC25A12, SLC25A14, SLC25A15, SLC25A16, SLC25A19, SLC25A3, SLC25A32, SLC25A33, SLC25A37, SLC25A5, SLC30A1, SLC35A5, SLC35F6, SLC36A4, SLC38A4, SLC38A7, SLC39A6, SLC39A8, SLC39A9, SLC4A8, SLC71A1, SLC7A1, SLC7A2, SLC9A6, SLC9B2, SLCO1B3, SLF2, SLIT2, SMAD2, SMAD3, SMAD4, SMAGP, SMARCD1, SMARCE1, SMC2, SMC3, SMG5, SMG8, SMIM10, SMIM15, SMIM19, SMIM20, SMIM7, SMNDC1, SMU1, SMURF2, SMYD2, SNCAIP, SNIP1, SNRK, SNRNP27, SNRNP35, SNRNP40, SNRNP48, SNRPB2, SNRPC, SNRPD1, SNRPD3, SNRPG, SNX12, SNX24, SNX3, SNX5, SOCS2, SOD2, SOX11, SP1, SP3, SP4, SPAG7, SPANXD, SPATA9, SPATS2L, SPC25, SPCS3, SPIN1, SPIN4, SPRED1, SPRTN, SPRYD3, SPRYD7, SQLE, SRD5A3, SRGAP1, SRP14, SRP19, SRP68, SRP72, SRPRB, SRRD, SRSF1, SRSF10, SRSF2, SRSF3, SRSF6, SRSF7, SRSF8, SS18L2, SSR2, SSRP1, SSX3, ST7, STAG1, STAMBPL1, STARD3NL, STARD7, STEEP1, STIP1, STK17B, STK3, STK33, STMN1, STRAP, STS, STX2, STXBP5, STXBP6, SUB1, SUCLG1, SUDS3, SUGT1, SUMO2, SUMO3, SUPT3H, SUPV3L1, SUSD5, SUV39H1, SUV39H2, SVBP, SVIP, SYDE2, SYF2, SYNCRIP, SYS1, SYTL5, TADA1, TAF1B, TAF1D, TAF3, TAF4B, TAF5, TAF5L, TAF9, TAF9B, TAMM41, TATDN1, TBR1, TBX15, TBX3, TCAIM, TCEAL1, TCEAL4, TCERG1, TCF4, TCOF1, TCP1, TCP11L1, TDG, TDP1, TDP2, TDRD3, TDRP, TEFM, TEX10, TEX261, TEX30, TFAM, TFAP2C, TFB2M, TFCP2, TFDP1, TFIP11, TFRC, TGFB2, TGOLN2, THAP1, THAP12, THAP5, THG1L, THOC1, THOC5, THOC7, THUMPD1, THUMPD2, THUMPD3, TICAM2, TIE1, TIMCC, TIMM10, TIMM17A, TIMM21, TIMM22, TIMM23B, TIMM8A, TIMM9, TIPIN, TIPRL, TMA16, TMBIM4, TMCO1, TMED2, TMED7-TICAM2, TMEM126B, TMEM138, TMEM14B, TMEM151B, TMEM167B, TMEM170A, TMEM18, TMEM185B, TMEM192, TMEM209, TMEM230, TMEM267, TMEM33, TMEM38B, TMEM62, TMEM64, TMEM68, TMEM70, TMEM74, TMEM87A, TMEM97, TMPO, TMSB15B, TMTC1, TMX1, TMX2, TMX4, TNPO3, TOMM20, TOMM40L, TOMM70, TOPBP1, TOR1A, TP53BP2, TP53RK, TPM1, TPM3, TPM4, TPMT, TPRKB, TRA2A, TRA2B, TRAF3IP2, TRAPPC5, TRDMT1, TRIAP1, TRIM13, TRIO, TRIP13, TRMO, TRMT10C, TRMT13, TRMT1L, TRMT2B, TRMT5, TRMT6, TRNAU1AP, TSEN15, TSEN2, TSLIG1, TSN, TSPAN5, TSR1, TTC1, TTC27, TTC4, TTC5, TTF1, TTF2, TTL, TTLL7, TUBGCP5, TVP23A, TXK, TXNDC9, TXNL4A, TXNRD1, TYMP, TYW1, TYW3, UAP1, UBAP2, UBC, UBE2A, UBE2B, UBE2C, UBE2D2, UBE2D3, UBE2D4, UBE2F, UBE2G1, UBE2G2, UBE2N, UBE2T, UBE2V1, UBE2Z, UBE3A, UBE3C, UBP1, UBQLN1, UBQLN2, UBQLN4, UFM1, UFSP1, UGCG, UGGT1, UHMK1, UMPS, UNC13B, UPF3B, UQCRFS1, UQCRHL, URB2, USP1, USP12, USP13, USP14, USP16, USP3, USP36, USP38, USP39, USP7, UTP11, UTP14A, UTP15, UTP18, UTP20, UTP23, UTP25, UTP3, VAMP4, VAPA, VBP1, VDAC1, VDAC2, VDAC3, VEZF1, VIT, VMA12, VMA21, VPS33A, VPS36, VPS37A, VTI1B, VXN, WARS2, WASF3, WDFY1, WDR12, WDR17, WDR20, WDR3, WDR36, WDR37, WDR43, WDR46, WDR7, WDR73, WDR75, WDSUB1, WHAMM, WNT10B, WSB2, WTAP, WWC1, XKR4, XPO4, XPO7, XRCC5, XRCC6, YAE1, YBX1, YEATS4, YOD1, YRDC, YWHAB, YWHAE, YWHAG, YWHAH, YY1, ZBED4, ZBTB1, ZBTB14, ZBTB2, ZBTB24, ZBTB26, ZBTB3, ZBTB39, ZBTB43, ZBTB6, ZC3H11B, ZC3H15, ZC3HC1, ZCCHC17, ZCCHC18, ZCCHC3, ZCCHC4, ZDHHC11B, ZDHHC5, ZDHHC6, ZFAND1, ZFAND5, ZFP1, ZFP37, ZFP82, ZFP91, ZFX, ZKSCAN2, ZMAT3, ZMPSTE24, ZMYM6, ZMYND11, ZNF101, ZNF121, ZNF124, ZNF134, ZNF136, ZNF14, ZNF146, ZNF16, ZNF165, ZNF174, ZNF175, ZNF18, ZNF180, ZNF19, ZNF200, ZNF202, ZNF207, ZNF222, ZNF25, ZNF256, ZNF26, ZNF263, ZNF264, ZNF266, ZNF275, ZNF304, ZNF317, ZNF326, ZNF333, ZNF354A, ZNF365, ZNF367, ZNF416, ZNF426, ZNF433, ZNF441, ZNF443, ZNF468, ZNF501, ZNF527, ZNF547, ZNF548, ZNF551, ZNF557, ZNF559, ZNF565, ZNF566, ZNF569, ZNF57, ZNF583, ZNF586, ZNF593, ZNF597, ZNF614, ZNF639, ZNF669, ZNF670, ZNF675, ZNF696, ZNF699, ZNF7, ZNF749, ZNF765, ZNF766, ZNF778, ZNF79, ZNF8, ZNF805, ZNF827, ZNF830, ZNG1F, ZNHIT3, ZNHIT6, ZNRF2, ZNRF3, ZP3, ZPR1, ZSCAN12, ZSCAN22, ZSCAN32, ZSCAN5C, ZSCAN9, ZSWIM7, ZW10, ZWINT, ZXDB
